Paper: PMC11234611
Source: Rummagene, which extracts columns of genes from supplementary tables. Genes are given as human symbols even where the study used another organism, and not in the table's order.

Column: 40246_2024_Article_612.nxml-Table_2-Clinically_relevant_gene
Genes (9): CYP2C19 CYP2C9 CYP2D6 CYP3A5 DPYD SLCO1B1 TPMT UGT1A1 VKORC1

Column: 40246_2024_612_MOESM1_ESM.xlsx-ST_CPIC_A_and_B-Gene
Genes (21): ABCG2 CACNA1S CFTR CYP2B6 CYP2C19 CYP2C9 CYP2D6 CYP3A5 CYP4F2 DPYD G6PD HLA-A HLA-B IFNL3 IFNL4 NUDT15 RYR1 SLCO1B1 TPMT UGT1A1 VKORC1

Column: 40246_2024_612_MOESM1_ESM.xlsx-Suppl_Table_AIFA_extended-Clinically_relevant_gene
Genes (5): CYP2C19 CYP2C9 CYP2D6 CYP3A5 DPYD
